Paper: PMC6687855
Gene lists read by software from the paper's tables and supplementary files (Rummagene). Names were converted to human gene symbols, whatever the organism studied; row order is not kept.

Column: fmicb-10-01782.nxml--Gene
Caption: (qRT) PCR was conducted using a GoTaq® qPCR Master Mix (Promega). The qRT-PCR primers (**Table 1**)  Primer sequences used in the quantitative real-time PCRTLR7TLR3RIG-IMDA5IFN-αIFN-βMxIL6IL8MHCIGAPDH
Genes (7): CXCL8, GAPDH, IFIH1, IL6, RIGI, TLR3, TLR7
